Gene lists read by software from the paper's tables and supplementary files (Rummagene). Names were converted to human gene symbols, whatever the organism studied; row order is not kept.

Genes (7): ADAMTS4, ADAMTS5, CCL5, COMP, IL6, MMP13, MMP3
Column: main.nxml-Table_2-Biomarker_ng_mL

Paper: PMC12166725
